Paper: PMC10802588
Gene lists read by software from the paper's tables and supplementary files (Rummagene). Names were converted to human gene symbols, whatever the organism studied; row order is not kept.

Column: media-1.pdf-0-Gene_Name
Genes (63): ABCC4, AKAP11, ATF3, B3GNT5, BCAM, BMP7, BRWD1, CCDC59, CDCA7L, CILK1, CRIP2, CSTB, CTSB, DDX41, DLG3, DPH6, DTX3, DUSP1, EN1, FADS3, FOXJ2, GASK1B, H1-2, HMGA1, HMGA2, IQSEC1, JRK, KCNC4, KLF6, LURAP1L, LZTS1, MYL5, MYL9, OSCP1, OSMR, PCDH1, PDGFRL, PELI1, PELO, PFKFB4, PHLDA1, PLOD2, PLPP4, POP1, RBM43, RNFT1, SFRP1, SH3TC1, SLC6A15, SMPDL3A, SPIN4, SPOCD1, STOX1, TAF4B, TBL1X, TMOD2, TTC28, UBR3, ZBTB43, ZNF33B, ZNF397, ZNF419, ZNF689

Column: media-1.pdf-1-Gene_of_Interest
Genes (8): ATF3, CRIP2, DTX3, GAPDH, HMGA1, HMGA2, PELI1, SNCA
